Paper: PMC7611290
Gene lists read by software from the paper's tables and supplementary files (Rummagene). Names were converted to human gene symbols, whatever the organism studied; row order is not kept.

Column: v1.xml-Table_1-Protein
Genes (23): TCF4 CAMP RAN SHLD1 SHLD2 MAD2L1BP ADAM9 SIM2 CDC27 CDH1 SHLD3 GTF2I NCOA3 PRCC RAD23B REV3L TRIP13 CLTA PRDX2 REV1 CDK1 CDC20 EHMT2
